Source: Rummagene, which extracts columns of genes from supplementary tables. Genes are given as human symbols even where the study used another organism, and not in the table's order.

Genes (14): RPS17, RPS23, RPS5, RPS13, RPS25, RPS16, RPS15, RPS19, RPS26, RPS24, PSMD1, RPS20, RPS18, RPS21
Column: fpsyt-14-1044929.nxml--Items
Caption: Dimension 6 all retained one item, as S1, S25, S11, S24, and S3, respectively (**Table 4**)  Factor analysis of subsample IIS1S2S3S4S5S6S7S8S9S10S11S12S13S14S15S16S17S18S19S20S21S22S23S24S25S26

Paper: PMC9986291
